Paper: PMC2830186
Source: Rummagene, which extracts columns of genes from supplementary tables. Genes are given as human symbols even where the study used another organism, and not in the table's order.

Column: 1472-6904-10-3.nxml--Concentration_Range
Caption: evaluated, the results of assays performed on different days did not differ significantly (Table **6**)  ANOVA of the between-days precision of assays using Meropenem and Piperacillin/TazobactamC1C2C3C4C5
Genes (5): C2, C5, C4A, C3, C6

Column: 1472-6904-10-3.nxml--Equation
Genes (5): C9, C7, C5, C6, C12orf57
